Paper: PMC11674958
Gene lists read by software from the paper's tables and supplementary files (Rummagene). Names were converted to human gene symbols, whatever the organism studied; row order is not kept.

Column: cancers-16-04209.nxml-Table_2-Parameter
Genes (13): FCGR1A, CD7, CD38, CD2, MPO, NCAM1, CSF3R, CD19, CD33, CD34, FUT4, KIT, ANPEP
